Paper: PMC9926671
Gene lists read by software from the paper's tables and supplementary files (Rummagene). Names were converted to human gene symbols, whatever the organism studied; row order is not kept.

Column: 12931_2023_2356_MOESM1_ESM.docx-0-Gene
Caption: Total RNA was extracted using an AxyPrep Multisource Total RNA Maxiprep Kit (AP-MX-MS-RNA-**1**)  Additional file 1: Table S1. Primers used in Quantitative RT-qPCR study. Data are expressed as mean ± SD. Table S2. Respiratory monitoring parameters in MV group and MV+PEEP group. Data are expressed as mean ± SD or median (P25, P75). Table S3. Patient-ventilator asynchrony in MV group and MV+PEEP group. Data are expressed as mean ± SD or median (P25, P75)
Genes (11): COL15A1 COL16A1 COL1A1 COL1A2 COL3A1 COL5A3 COL6A1 COL6A2 FN1 THBS1 THBS3
